Paper: PMC11634905
Gene lists read by software from the paper's tables and supplementary files (Rummagene). Names were converted to human gene symbols, whatever the organism studied; row order is not kept.

Column: 41467_2024_55089_MOESM3_ESM.xlsx-Positive_predictions-Protein_name_used_in_this_work
Genes (18): SPAG7, POLD3, RAD51AP1, MRPL1, RPS4Y2, PHPT1, CWC25, RAMAC, HBS1L, RBMY1D, CWC27, DRC4, ZC3H15, AIMP1, TYW5, RP9, LMOD1, KHDC4

Column: 41467_2024_55089_MOESM3_ESM.xlsx-Negative_predictions-Protein_name_used_in_this_work; 41467_2024_55089_MOESM3_ESM.xlsx-Negative_predictions-Gene_name
Genes (10): LRRC10, ELF5, GTF2A2, PRR23E, PABIR3, INKA1, KRTAP23-1, FANCC, CRISP1, STH
